Paper: PMC7527813
Gene lists read by software from the paper's tables and supplementary files (Rummagene). Names were converted to human gene symbols, whatever the organism studied; row order is not kept.

Column: EMBJ-39-e103889-s002.xlsx-MPX_MYPX-Symbol
Caption: Y not P (Wilson et al, 2013, 2016; Zhang et al, 2015; Fig 7A, **Dataset EV1**)  Dataset EV1  Click here for additional data file
Genes (113): ABCD1, ABCF2, ACAD11, ACO2, ACOX1, ACSF3, ACSL6, ACSM5, ACSS3, AK2, ATIC, ATP5MC2, BCS1L, BLOC1S1, BLTP2, CCT7, CHCHD10, CHCHD2, CHCHD4, CHCHD7, CLPB, CLPP, CLPX, CMC2, CMC4, COA5, COA6, COMT, COQ2, COX14, COX17, COX6C, COX8C, CPS1, CPT2, CRLS1, CYP11A1, DBI, DGLUCY, DHRSX, DNAJC4, DUT, FBXL4, FDPS, FLAD1, GCAT, GLRX2, GRHPR, GSTK1, HARS2, L2HGDH, LYRM9, MALSU1, MARCHF5, MAVS, MDH1, MRPL28, MRPL3, MRPS22, MRPS25, MRPS6, MSRB3, MT-ATP8, MT-CYB, MT-ND1, MT-ND2, MT-ND4L, MTG2, MTHFD1, MUTYH, NDUFA11, NDUFA5, NDUFA8, NDUFB10, NDUFC1, NDUFS5, NIPSNAP1, NUBPL, NUDT13, OGG1, PANK2, PDP1, PMAIP1, PRDX6, PRODH2, PTRH1, PTRH2, PXMP2, RMND1, RNASEH1, ROMO1, RPS14, SDHAF3, SDHAF4, SEPTIN4, SETD9, SIRT5, SLC16A1, SLC16A11, SLC16A7, SLC25A1, SLC25A45, SLC25A46, SPATA20, SPTLC2, SQOR, STOML1, SUGCT, TOMM34, TPI1, TRMU, VARS2, XPNPEP3
